Paper: PMC12016303 (part 1 of 2)
Source: Rummagene, which extracts columns of genes from supplementary tables. Genes are given as human symbols even where the study used another organism, and not in the table's order.

Column: 13100_2025_357_MOESM4_ESM.xlsx-S13-source_gene
Genes (23): ATG3, CBX3, EIF4ENIF1, HNRNPC, HSPE1, LAPTM4B, LYSET, MIER1, NBEAL1, NDUFS1, NUS1, PCMTD1, PDCL3, PPHLN1, PPIA, RPL22, SARAF, SET, SRPK2, TUBB, TYRO3, ZNF100, ZNF664

Column: 13100_2025_357_MOESM4_ESM.xlsx-S13-ensembl_gene
Genes (18): ATG3, CBX3, EIF4ENIF1, HNRNPC, HSPE1, LAPTM4B, MIER1, NUS1, PCMTD1, PDCL3, PPHLN1, PPIA, RPL22, SARAF, SRPK2, TYRO3, ZNF100, ZNF664

Column: 13100_2025_357_MOESM4_ESM.xlsx-S14-target_gene
Genes (2005): A4GNT, AAK1, AARS1, AASS, ABCA8, ABCC2, ABCC4, ABCC9, ABCG2, ABCG8, ABI1, ABR, ACAP2, ACBD6, ACOX1, ACOXL, ACSS3, ACTG2, ACTR3, ACVR1C, ACVR2A, ADA2, ADAM12, ADAM2, ADAM22, ADAM9, ADAMTS12, ADAMTS16, ADAMTS17, ADAMTSL3, ADARB2, ADAT1, ADCY10, ADCY2, ADCY4, ADCY5, ADCY8, ADCY9, ADCYAP1R1, ADGRA3, ADGRB3, ADGRE1, ADGRG7, ADGRL2, ADGRL3, ADGRL4, ADGRV1, ADK, ADRA1A, AEBP2, AFF2, AFF3, AFG2A, AFTPH, AGBL1, AGBL4, AGFG1, AGK, AGO3, AGPS, AHCYL1, AHCYL2, AHNAK, AHSA1, AIDA, AK5, AKAP12, AKAP13, AKAP6, AKR1C2, AKR1D1, AKR1E2, AKT3, ALCAM, ALDH18A1, ALDH1A1, ALDH7A1, ALDH9A1, ALDOB, ALK, ALLC, ALMS1, ALPK3, ALS2, AMMECR1L, AMPD3, AMPH, ANGPT1, ANK2, ANK3, ANKDD1B, ANKFN1, ANKRD30B, ANKRD31, ANKRD33B, ANKRD36, ANKRD44, ANKRD55, ANKRD7, ANKS1B, ANLN, ANO1, ANO10, ANO2, ANO3, ANO4, ANO9, ANP32E, ANTXR2, ANXA2, ANXA3, ANXA4, ANXA9, AOPEP, AP5M1, APBB1IP, APBB2, APCDD1, APLF, APOLD1, APPBP2, ARF4, ARFGEF2, ARHGAP15, ARHGAP24, ARHGAP26, ARHGAP32, ARHGAP35, ARHGAP39, ARHGAP42, ARHGAP6, ARHGDIB, ARHGEF2, ARHGEF28, ARHGEF38, ARHGEF4, ARHGEF6, ARID1B, ARID2, ARL15, ARMH3, ARMH4, ARPP19, ARSB, ARSF, ARSJ, ART3, ASAH2, ASAH2B, ASAP2, ASCC3, ASIC2, ASIP, ASRGL1, ASTN1, ASTN2, ATAD2, ATF3, ATF6, ATF7IP, ATG10, ATOSA, ATP10D, ATP11A, ATP11C, ATP13A5, ATP2B2, ATP2C2, ATP5MJ, ATP9A, ATP9B, ATRN, ATRNL1, ATXN1, ATXN2, ATXN7L1, AUH, AUTS2, AXDND1, B3GALT1, B3GALT5, B3GLCT, B4GALT1, BACE1, BACH1, BACH2, BAIAP2L2, BANK1, BAZ1A, BAZ1B, BBS2, BBS9, BCAS1, BCAS4, BCAT1, BCL2, BCL2L13, BCO1, BCOR, BICC1, BICD1, BLZF1, BMAL2, BMP6, BMPER, BNC2, BORCS5, BPIFC, BRAF, BRCA2, BRI3BP, BRINP3, BRWD3, BTBD2, BTBD8, BTBD9, BTD, BTNL8, BUD31, C12orf42, C12orf75, C13orf42, C13orf46, C16orf95, C1D, C1orf167, C1orf87, C1orf94, C2orf76, C2orf80, C5orf46, C6orf58, C8orf34, C9, C9orf85, CA10, CA3, CACHD1, CACNA1A, CACNA1D, CACNA1E, CACNA2D1, CACNA2D3, CACNG3, CADM1, CADM2, CADPS, CADPS2, CALCR, CALN1, CAMK1D, CAMK2D, CAMK4, CAMKMT, CAMTA1, CANX, CAP1, CAP2, CAPN12, CAPN2, CAPZA1, CARS2, CASP8AP2, CASR, CAST, CATSPERB, CBFA2T2, CBLB, CBX1, CCBE1, CCDC102B, CCDC110, CCDC126, CCDC148, CCDC170, CCDC171, CCDC172, CCDC28A, CCDC32, CCDC33, CCDC40, CCDC42, CCDC59, CCDC77, CCDC88A, CCDC91, CCKAR, CCNB1IP1, CCNG1, CCNG2, CCS, CCSER1, CCSER2, CCT6B, CD109, CD163L1, CD200R1L, CD226, CD276, CD2AP, CD36, CD58, CD96, CDA, CDC14A, CDC25C, CDC27, CDC42BPA, CDH11, CDH12, CDH13, CDH18, CDH20, CDH26, CDH3, CDH4, CDH7, CDK11B, CDK14, CDK17, CDK19, CDK6, CDKAL1, CDYL2, CELF2, CELSR1, CENATAC, CENPU, CEP152, CEP162, CEP164, CEP44, CEP57L1, CEP83, CEP89, CERT1, CETN3, CFAP161, CFAP20DC, CFAP210, CFAP299, CFAP44, CFAP47, CFAP54, CFAP61, CFAP90, CFAP95, CFAP96, CFAP97, CFHR3, CFHR4, CHD2, CHD6, CHD9, CHFR, CHLSN, CHMP6, CHN1, CHODL, CHRM3, CHRNB4, CHST12, CHST3, CIROZ, CIT, CKAP2, CKAP5, CLCN3, CLEC12A, CLEC16A, CLEC1A, CLEC1B, CLNS1A, CLOCK, CLSTN2, CLTCL1, CLVS1, CMAS, CMTM7, CMTR1, CNBD1, CNDP1, CNGB3, CNIH3, CNKSR2, CNNM2, CNOT2, CNOT7, CNTLN, CNTN4, CNTN5, CNTNAP2, CNTNAP3B, CNTNAP5, COBLL1, COG3, COL13A1, COL14A1, COL17A1, COL19A1, COL21A1, COL24A1, COL25A1, COL26A1, COL3A1, COL4A2, COL4A3, COL4A4, COL4A6, COL5A2, COL8A1, COL9A1, COLEC12, COMMD10, COPA, COPB1, COPB2, COX7B2, CP, CPA4, CPLX4, CPNE4, CPNE8, CPQ, CPSF2, CPSF6, CRACD, CRACR2A, CREG1, CRHBP, CROCC, CRPPA, CRTC1, CRYBG1, CRYZ, CSF2RA, CSGALNACT2, CSMD1, CSMD3, CSNK1A1, CSNK2A2IP, CSRNP3, CTIF, CTNNA2, CTNNA3, CTNNBL1, CTNND2, CTTNBP2, CTTNBP2NL, CUX2, CWC27, CXCL6, CYP27C1, CYSTM1, CYTIP, DAAM1, DAB1, DACH2, DAPK1, DAPP1, DBX2, DCAF12, DCAF5, DCAF8L2, DCC, DCDC1, DCDC2, DCLK1, DCP1B, DDR2, DDX10, DDX19B, DDX46, DDX50, DENND11, DENND2A, DENND2B, DENND2C, DGKB, DGKH, DGKI, DHRS7B, DHRSX, DHTKD1, DHX58, DIAPH3, DIP2B, DIP2C, DIPK1A, DIXDC1, DKK2, DLC1, DLG2, DLGAP1, DLGAP2, DMAC1, DMC1, DMD, DMGDH, DMRT1, DMXL2, DNAAF9, DNAH11, DNAH12, DNAH14, DNAH2, DNAH8, DNAH9, DNAJC24, DNER, DNMBP, DNTTIP2, DOCK1, DOCK2, DOCK3, DOCK4, DOCK5, DOCK8, DOK6, DPF3, DPH6, DPP10, DPP6, DPP8, DPY19L2, DPYD, DRAM2, DRC11, DRD3, DRGX, DSCAM, DST, DTNA, DTWD2, DYM, DYNC1I1, DYNC1I2, DYNC2H1, DYSF, DYTN, EAF2, EBF1, ECHDC2, EDARADD, EED, EEFSEC, EEIG2, EEPD1, EFCAB13, EFCAB3, EFCAB5, EFCAB6, EFEMP1, EFHC1, EFR3A, EFR3B, EGFR, EGLN3, EHBP1, EHMT1, EIF2AK4, EIF2S1, EIF3B, EIF3E, EIF4E, EIF4G3, ELAPOR2, ELMO1, ELOVL5, ELOVL7, ELP4, EMCN, EML5, EML6, ENAH, ENG, ENOX1, ENPP1, ENPP3, ENTHD1, ENTREP1, ENTREP2, ENY2, EPB41, EPB41L2, EPB41L3, EPB41L4A, EPB41L4B, EPC2, EPHA3, EPHA6, EPHB1, EPHX2, EPS15, EPS8, ERBB4, ERC1, ERC2, ERCC6L2, ERI1, ERI3, ERICH3, ERP44, ESF1, ESM1, ESPNL, ESRRB, ESRRG, ETFRF1, EVC2, EVI5, EXOC4, EXOC6, EXOC6B, EXT1, EXTL3, EYA1, EYA2, EYA4, EYS, EZR, F5, F8, FAF1, FAM114A1, FAM120A, FAM135B, FAM13A, FAM153A, FAM177A1, FAM178B, FAM227B, FAM240A, FAM241A, FAM3C, FAM81B, FAM9B, FANCC, FARP1, FARS2, FARSB, FASTKD1, FAT1, FAT3, FBN1, FBP1, FBRSL1, FBXO33, FBXO38, FBXO8, FCGBP, FCHO2, FCMR, FDCSP, FEZ1, FGF12, FGF13, FGF14, FGF2, FGGY, FHIT, FHL5, FIG4, FIGN, FKBP15, FKBP5, FLI1, FLT3, FLVCR1, FLVCR2, FMN1, FMN2, FMNL2, FMO1, FNDC3B, FOCAD, FOLH1, FOXP2, FRAS1, FREM1, FREM2, FRMD4A, FRMD4B, FRMD5, FRMD6, FRMPD3, FRMPD4, FRY, FSTL4, FSTL5, FTO, FUT9, FYN, GAA, GABBR2, GABRA2, GABRA4, GABRA6, GABRB1, GABRB3, GABRG3, GALC, GALK2, GALNT11, GALNT14, GALNT17, GALNT7, GALNTL6, GANC, GAP43, GAPVD1, GAREM1, GAS2, GAS7, GBA3, GCC2, GCNT1, GCNT2, GDAP1, GDE1, GDPD4, GFOD1, GHR, GIGYF2, GINS1, GIPR, GLB1, GLCCI1, GLCE, GLIS3, GLOD4, GLRA3, GLTP, GMDS, GNAI1, GNAQ, GNB1, GNGT1, GNPDA1, GNPTAB, GPATCH2, GPC3, GPC5, GPC6, GPHN, GPI, GPM6A, GPR107, GPR137C, GPR158, GPR160, GPR161, GPR174, GRAMD1B, GREB1, GRIA1, GRIA2, GRIA4, GRID1, GRID2, GRIK2, GRIN2D, GRIP1, GRM1, GRM3, GRM5, GRM7, GRM8, GSK3B, GSN, GSTO1, GTF2H1, GTF2IRD1, GTPBP6, GULP1, GXYLT2, HACD3, HACL1, HADHB, HAO1, HCN1, HCN4, HCRTR2, HDAC9, HECTD4, HELZ, HERC2, HFM1, HGF, HHAT, HIBCH, HIPK3, HIVEP1, HIVEP3, HLA-DQB1, HLA-DRB1, HLA-DRB5, HLCS, HMCN1, HMG20A, HMGB1, HNF1B, HOMER1, HPF1, HPGDS, HPS5, HPSE2, HRH1, HS3ST2, HS3ST3A1, HS3ST4, HS6ST1, HSD17B11, HSD17B7, HSDL2, HTR1E, HTR2C, HTR3B, HTR4, HUNK, HYDIN, IFNAR1, IFT57, IFT81, IGSF11, IGSF21, IHO1, IKZF2, IL17RD, IL1RAPL1, IL1RAPL2, IL21R, IL31RA, IL40, IMMP2L, IMPG1, ING5, INIP, INPP4B, INTS2, INTS6, INTU, IP6K2, IPO11, IPO7, IQCM, IQGAP2, IQSEC1, IRAG1, IRS1, ITGA6, ITGA9, ITGB5, ITGB8, ITGBL1, ITPK1, ITPR2, ITPRID1, ITSN2, JAK1, JAK2, JAZF1, JHY, JPH1, KALRN, KANSL1, KAT6B, KAT7, KATNBL1, KCNAB1, KCNB2, KCND2, KCND3, KCNG3, KCNG4, KCNH1, KCNH5, KCNH7, KCNH8, KCNIP4, KCNJ3, KCNJ6, KCNK10, KCNK2, KCNMB2, KCNMB4, KCNN2, KCNQ2, KCNQ3, KCNS3, KCNT2, KCTD16, KDM4C, KGD4, KHDRBS2, KHDRBS3, KIAA0513, KIAA1217, KIAA1328, KIAA1549, KIAA1549L, KIAA1671, KIAA1958, KIF13A, KIF13B, KIF16B, KIF21A, KIF24, KIF6, KIFAP3, KIFBP, KITLG, KLB, KLF12, KLF5, KLF7, KLHL2, KLHL24, KLHL27, KLHL3, KLHL5, KMT2E, KRT86, KSR2, KYNU, LAMA2, LARGE1, LARP1B, LATS2, LCLAT1, LDAH, LDB2, LDLRAD3, LDLRAD4, LEF1, LEPR, LGR4, LHFPL2, LHFPL3, LHFPL4, LIMD1, LIN28B, LIN7A, LINC02210-CRHR1, LINGO2, LIPH, LMBR1, LMNTD1, LMTK1, LOC124903233, LONP2, LOXHD1, LPP, LRAT, LRBA, LRCH1, LRCOL1, LRIG2, LRIG3, LRIT2, LRMDA, LRP1B, LRP2, LRP5, LRRC23, LRRC3B, LRRC41, LRRC49, LRRC4C, LRRC7, LRRIQ1, LRRIQ3, LRRK1, LRRTM4, LSAMP, LSG1, LSM14A, LUZP2, LYPLA1, LYPLAL1, MACC1, MACF1, MACROD2, MACROH2A1, MAEA, MAGI2, MAGI3, MALRD1, MAML2, MAML3, MAN1A1, MAN2A1, MAP1B, MAP2, MAP3K3, MAP3K9, MAP4K3, MAP7D2, MAPK14, MAPK6, MARCHF1, MARCHF11, MARCHF2, MARCHF8, MASP1, MAST2, MAU2, MBD2, MBNL1, MBP, MBTPS2, MCC, MCHR2, MCPH1, MCTP2, MDGA2, MDN1, MECOM, MECP2, MED13, MED15, MED27, MEGF11, MEI1, MEI4, MEIOB, MEPE, MERTK, METAP1, METAP1D, METTL21A, METTL24, METTL25B, MGAM, MGAT4C, MGAT5, MGST1, MIA2, MICOS10, MICU1, MIDEAS, MIOS, MIPOL1, MKLN1, MKRN2, MLH3, MLLT10, MLLT3, MMP26, MMS22L, MNAT1, MNS1, MOCOS, MON1B, MON2, MORC3, MORF4L1, MOSPD1, MOSPD2, MPHOSPH9, MPPED1, MPZL1, MRLN, MRPL1, MRPL22, MRPL48, MRPS22, MRPS35, MS4A13, MSH2, MSH3, MSH4, MSR1, MSRA, MTA3, MTARC2, MTCH2, MTMR12, MTMR14, MTMR6, MTMR7, MTMR8, MTMR9, MTOR, MTPAP, MTRR, MTUS2, MUSK, MXI1, MYBL2, MYH15, MYH9, MYLK, MYO10, MYO16, MYO18B, MYO1D, MYO3A, MYO3B, MYO5A, MYO9A, MYOM1, MYOZ2, MYRIP, MYT1L, NAA16, NAA50, NAALAD2, NAALADL2, NAE1, NAF1, NALCN, NALF1, NAV2, NAV3, NBAS, NBEA, NBPF8, NCALD, NCEH1, NCK1, NCK2, NCKAP5, NCOA1, NCOA3, NCOA7, NDST3, NDST4, NDUFA10, NDUFA5, NDUFAF2, NDUFAF6, NDUFB4, NDUFS6, NDUFV3, NEB, NEBL, NECAB1, NECTIN3, NEDD4, NEGR1, NEK4, NEK7, NELL1, NELL2, NETO1, NFRKB, NGEF, NIPAL3, NIPSNAP1, NKAIN2, NKAIN3, NLGN1, NLGN4X, NLRP1, NNT, NOL4, NOS1AP, NOVA1, NOX4, NPAS3, NPEPPS, NPFFR2, NPHP4, NPIPB2, NPR3, NR1H2, NR2C2, NRCAM, NRF1, NRG1, NRG2, NRG3, NRXN1, NRXN3, NSDHL, NSF, NSMCE2, NSRP1, NSUN6, NTM, NTRK2, NUBPL, NUDT13, NUF2, NUFIP1, NUMB, NUP133, NUP153, NUP160, NUP210L, NUP50, NUP62CL, NWD2, NXN, NXPH1, NYAP2, OCA2, OLA1, OPA1, OPCML, OPN3, OPN5, OR10G3, OR3A2, OR4K14, OR4N2, OR6C6, OR6N1, ORC5, OSBPL10, OSBPL1A, OSBPL6, OSBPL8, OSBPL9, OSTF1, OTUD3, OTULIN, OXR1, P2RX1, P4HA3, PACRG, PACS1, PADI2, PAIP1, PAK5, PALB2, PALLD, PALM2AKAP2, PAQR5, PARD3, PARD3B, PARP14, PATJ, PAXBP1, PBRM1, PBX1, PBX3, PCCA, PCDH10, PCDH11X, PCDH15, PCDH17, PCDH7, PCDH9, PCGF5, PCGF6, PCLO, PCNX1, PCNX2, PCSK2, PCSK5, PDCD10, PDE10A, PDE11A, PDE1A, PDE1C, PDE2A, PDE4B, PDE4D, PDE8A, PDE9A, PDGFD, PDIA5, PDIK1L, PDLIM5, PDZRN4, PEAK1, PEBP4, PELI1, PELI2, PER3, PEX3, PGCKA1, PGR, PGRMC2, PHACTR1, PHACTR2, PHACTR4, PHAX, PHF14, PHF2, PHF20, PHIP, PHKA2, PHLPP1, PHTF2, PHYHIPL, PIAS2, PIEZO2, PIGK, PIGL, PIGN, PIGU, PIGX, PIK3AP1, PIK3C2G, PIK3C3, PIP4K2A, PIR, PITPNB, PITPNC1, PITPNM2, PJA2, PKD1L1, PKD1L2, PKHD1, PKIB, PKN2, PKNOX1, PLAAT2, PLAC1, PLAUR, PLCB1, PLCB4, PLCH1, PLCL1, PLEKHA6, PLEKHA7, PLEKHG1, PLEKHG4B, PLEKHM3, PLGRKT, PLPP1, PLPP3, PLPPR4, PLXDC2, PLXNA4, PMM2, PNPLA3, PNPLA6, POLA1, POLR1A, PON3, PPARA, PPARG, PPARGC1A, PPFIA1, PPFIA2, PPFIBP2, PPM1A, PPM1L, PPP1R12A, PPP1R1C, PPP1R3A, PPP1R7, PPP1R9A, PPP2CB, PPP2R1B, PPP2R2A, PPP2R2B, PPP2R3B, PPP3CA, PRAG1, PRDM5, PRELID2, PREX1, PREX2, PRICKLE2, PRKCA, PRKCB, PRKCE, PRKCG, PRKCI, PRKG1, PRKN, PRPH2, PRPSAP1, PRR5L, PRRC2B, PRRX1, PSD3, PSMD14, PSTK, PTCD2, PTEN, PTER, PTH2R, PTK2, PTN, PTPN13, PTPN14, PTPN23, PTPN6, PTPRD, PTPRG, PTPRK, PTPRN2, PTPRR, PTPRT, PUDP, PUS7, PUS7L, PXDNL, RAB11FIP3, RAB11FIP4, RAB11FIP5, RAB1A, RAB27A, RAB2A, RAB3B, RAB6A, RABEP2, RABGAP1L, RABL3, RAD51B, RAD52, RAF1, RAG1, RAI14, RALGAPA1, RALGAPA2, RALGPS2, RALYL, RAP1A, RAPGEF1, RAPGEF4, RAPGEFL1, RARB, RASA1, RASA2, RASA3, RASAL2, RASGEF1B, RASSF6, RBBP8, RBFOX1, RBFOX2, RBM44, RBM6, RC3H2, RCAN2, RCL1, RECQL, REDIC1, REEP3, REL, RELB, RELN, REPS1, REPS2, RERE, RERGL, RGS17, RGS5, RGS7, RGSL1, RHEB, RHEX, RHOBTB1, RIC1, RICTOR, RIMBP2, RIMS1, RIMS2, RIPOR3, RIT2, RMP64, RNF111, RNF130, RNF150, RNF180, RNF185, RNF214, RNF220, RNF6, ROBO1, ROBO2, ROCK1, ROCK2, ROR2, RORA, RORB, RPGRIP1L, RPH3A, RPH3AL, RPN1, RPS6KA2, RPS6KC1, RPSA2, RRM1, RSPO2, RSRC1, RTF1, RUFY1, RUNDC3B, RUNX1, RUSC2, RWDD1, RXFP1, RYK, RYR2, RYR3, SACK1B, SACK1F, SACS, SAMD3, SAR1B, SASH1, SASS6, SATL1, SBSPON, SCAMP1, SCAMP2, SCAPER, SCARB1, SCCPDH, SCFD1, SCFD2, SCN2A, SCN5A, SCN7A, SCN8A, SCP2, SCUBE2, SDK1, SDK2, SEC14L5, SEC23A, SEL1L3, SEM1, SEMA3A, SEMA3C, SEMA3D, SEMA3E, SEMA5A, SEMA6D, SENP5, SENP7, SEPTIN14, SEPTIN7, SETD2, SETDB2, SF3A3, SGCD, SGCZ, SGMS1, SGPL1, SGPP1, SH2D4B, SH3BGRL2, SH3GL3, SHANK2, SHC3, SHC4, SHE, SHISA5, SHKBP1, SIGLEC6, SIK2, SIK3, SIL1, SIPA1L2, SIPA1L3, SKAP1, SKAP2, SKIC3, SLC10A7, SLC12A6, SLC12A8, SLC16A7, SLC16A9, SLC19A2, SLC1A2, SLC22A15, SLC22A9, SLC24A2, SLC25A18, SLC25A21, SLC25A46, SLC26A3, SLC26A7, SLC27A6, SLC2A13, SLC2A9, SLC30A9, SLC35F1, SLC35F3, SLC35F4, SLC39A11, SLC39A8, SLC44A3, SLC44A5, SLC4A4, SLC4A8, SLC5A10, SLC5A11, SLC7A13, SLC8A1, SLC9A9, SLC9B1, SLCO1A2, SLCO3A1, SLF1, SLFN11, SLIT2, SLIT3, SMAD3, SMARCA2, SMARCC1, SMIM12, SMIM31, SMOC2, SMU1, SMYD3, SNRNP70, SNRPA1, SNTB1, SNTG1, SNTG2, SNX1, SNX10, SNX27, SNX4, SOAT1, SOBP, SORBS2, SORCS1, SORCS2, SORCS3, SOS1, SOX5, SOX6, SP140, SPAG16, SPAG9, SPART, SPAST, SPATA17, SPATA6, SPATA7, SPECC1, SPI1, SPINK8, SPIRE1, SPIRE2, SPOCK1, SPOCK3, SPON1, SPOPL, SPRED2, SPTBN1, SPTLC2, SQLE, SRCIN1, SREK1IP1, SRP54, SRP68, SRPK2, SRSF5, SS18, SS18L1, SSBP2, ST18, ST6GAL1, ST6GALNAC3, ST6GALNAC5, ST8SIA4, ST8SIA5, STAB2, STAC, STAG1, STAG2, STAM, STAP2, STAT2, STAT4, STAT6, STEAP1B, STIL, STK32A, STK32B, STK32C, STK33, STK4, STON2, STOX2, STPG2, STRN3, STXBP4, SUCLA2, SUCLG2, SUMF1, SUPT3H, SUSD1, SV2C, SVEP1, SVIL, SVOPL, SWAP70, SYNE1, SYNE2, SYNPO2, SYNPR, SYNRG, SYT1, SYT16, SYT9, SYTL3, TAF2, TAFA1, TAFA2, TAFA4, TANC1, TANGO6, TATDN1, TATDN3, TAX1BP1, TBC1D1, TBC1D22A, TBC1D32, TBC1D5, TBC1D9, TBCK, TBL1XR1, TC2N, TCEAL3, TCF12, TCF7L1, TDP1, TDRD5, TEAD1, TECRL, TENM1, TENM2, TENM3, TENM4, TENT5A, TERF2, TES, TET1, TEX11, TFDP2, TFEC, TFRC, TGFB2, TGFBR3, TGFBRAP1, TGM6, THADA, THRB, THSD7A, THSD7B, TIAM1, TIAM2, TINCR, TIPIN, TK1, TLE4, TLL2, TLN2, TLR1, TLR5, TMC1, TMC2, TMC7, TMEFF2, TMEM108, TMEM117, TMEM131, TMEM132B, TMEM132C, TMEM132D, TMEM135, TMEM167A, TMEM178A, TMEM178B, TMEM192, TMEM212, TMEM213, TMEM41B, TMEM45B, TMEM51, TMEM63B, TMEM68, TMEM87A, TMEM94, TMPRSS9, TMTC1, TMTC2, TMTC3, TMX1, TNFAIP8, TNFRSF10D, TNIK, TNKS, TNS3, TOM1, TOMM7, TOMM70, TOP2B, TOPAZ1, TOX, TOX2, TPD52, TPK1, TPRG1, TPRX1, TPST2, TRAPPC12, TRAPPC9, TRDN, TRHDE, TRHR, TRIM24, TRIM25, TRIM37, TRIM5, TRIM50, TRIM54, TRMT11, TRNAU1AP, TRNT1, TRPC1, TRPC5, TRPM3, TRPM4, TRPM8, TRPS1, TSC2, TSC22D1, TSHZ2, TSLIG3B, TSNAXIP1, TSPAN11, TSPAN5, TSPAN8, TSPAN9, TSPEAR, TTBK2, TTC13, TTC17, TTC5, TTC6, TTC7B, TTLL4, TTLL5, TTLL7, TUBE1, TULP3, TULP4, TUSC3, TWSG1, TXNRD2, TYW1, UBAP1, UBE2E2, UBE2E3, UBE2N, UBE3D, UBN2, UBR3, UBR4, UBTD1, UCN3, UEVLD, UGGT2, UGT8, ULK4, UNC13A, UNC13C, UNC5B, UNC5C, UNC5D, UNC79, UPF2, UPP2, UQCC1, URB1, URI1, USH2A, USO1, USP12, USP25, USP29, USP37, USP38, USP4, USP47, USP6NL, UST, UTP4, UTS2B, VASH2, VAT1L, VAV3, VDR, VGLL4, VIT, VNN1, VPS13A, VPS13C, VPS13D, VPS35, VPS35L, VPS41, VPS50, VSTM4, VSX2, VWA3B, VWF, WAPL, WBP11, WDFY2, WDPCP, WDR11, WDR17, WDR3, WDR35, WDR41, WDR7, WDR70, WDR72, WDR89, WFS1, WLS, WNK1, WNT5B, WRNIP1, WT1, WWC1, WWOX, XDH, XIRP2, XKR4, XPC, XPR1, XRCC4, XRCC6, XRN1, XYLB, YAF2, YEATS2, YIPF6, YME1L1, YTHDC2, YWHAB, ZBED8L, ZBTB20, ZBTB7C, ZC3H4, ZC3H7B, ZC3HAV1, ZDHHC11B, ZDHHC14, ZDHHC17, ZFHX3, ZFHX4, ZFP64, ZFPM1, ZFPM2, ZFYVE9, ZG16B, ZGRF1, ZHX2, ZIC1, ZKSCAN8, ZMAT4, ZMYM4, ZMYM5, ZNF200, ZNF236, ZNF254, ZNF277, ZNF28, ZNF3, ZNF320, ZNF331, ZNF333, ZNF346, ZNF385B, ZNF385D, ZNF407, ZNF471, ZNF500, ZNF536, ZNF565, ZNF566, ZNF577, ZNF586, ZNF621, ZNF624, ZNF638, ZNF644, ZNF66, ZNF667, ZNF704, ZNF710, ZNF714, ZNF718, ZNF778, ZNF804A, ZNF804B, ZNF81, ZNF827, ZNF831, ZNF90, ZNG1B, ZP3, ZSCAN1, ZSWIM3, ZSWIM5, ZSWIM7, ZYG11B, ZZEF1
